Paper: PMC8096785
Source: Rummagene, which extracts columns of genes from supplementary tables. Genes are given as human symbols even where the study used another organism, and not in the table's order.

Column: MOL2-15-1358-s002.docx-1-Name; MOL2-15-1358-s002.docx-3-Gene
Caption: characterize the immune classes based on the immunosuppressive or activated microenvironment via ssGSEA (Table **S1**)  Table S1. Immune associated gene signatures used in this study. Table S2. Top 150 weighted genes of factor 2. Table S3. Differentially mutated genes based on immune molecular subtypes. Table S4. Top 150 differentially expressed genes in immune class compare with non‐immune class in the TCGA training cohort  Click here for additional data file
Genes (150): ACHE, ADORA2B, AMIGO2, APBB1IP, ARHGAP25, ATP1B1, BIN2, BIRC3, BTN3A1, CALML4, CASP1, CCL5, CCR5, CCR7, CD2, CD247, CD37, CD4, CD48, CD53, CD6, CD69, CD79A, CD8A, CIITA, CLEC7A, CP, CSF2RB, CST7, CTSC, CTSS, CXCL9, CXCR3, CXCR4, CXCR6, CYTH4, CYTIP, DOCK2, DOK2, DYRK3, EBI3, EGLN3, EPB41L2, ETV7, EVI2B, FCGR2A, FCMR, FOLR2, FPR1, FPR3, GEM, GNG12, GPR183, GZMA, GZMB, GZMK, HCK, HCLS1, HLA-DOA, HLA-DQA1, HLA-DRA, HLA-F, HMGB2, IFI44, IFIT1, IFIT2, IFIT3, IGSF6, IL10RA, IL18BP, IL23A, IL2RB, IL2RG, IL32, IL4I1, IL6ST, IRF1, IRF8, ITGAL, ITGAX, ITGB2, JAK3, JCHAIN, KCNAB2, KCNJ2, KLF5, LAIR1, LCP2, LGALS9, MAP3K1, MAP3K8, MAP4K1, MMP2, MS4A6A, MX2, NPL, NR4A2, NUAK1, OLFML2B, OLR1, PCDH17, PFKFB3, PIK3CD, PIM2, PLCB2, PLEK, PLXNC1, PPP1R16B, PPP4R3A, PTAFR, PTPN7, PTPRC, RGS1, RGS16, RHOH, RNF19A, ROBO1, RSAD2, RUNX3, S100A9, S1PR4, SAMD9, SAMSN1, SASH3, SCUBE2, SEC61A2, SELPLG, SEMA7A, SF3B1, SKAP1, SLAMF7, SLAMF8, SLCO2B1, SOCS3, SPI1, SPN, SPOCK2, SRGN, STAB1, STX11, TAP1, TCF7, TGFBI, TNFAIP2, TNFRSF1B, TNFSF15, VCAM1, VNN2, WAS, ZAP70

Column: MOL2-15-1358-s002.docx-2-Mutated_genes
Genes (15): ANOS1, BRCA2, CHRNA6, DPPA5, GMPR, GPR15LG, MOSPD3, OR10R2, OR4C6, PLIN3, SCN10A, SPOP, TP53, TRAPPC8, VRTN
